Gene lists read by software from the paper's tables and supplementary files (Rummagene). Names were converted to human gene symbols, whatever the organism studied; row order is not kept.

Genes (35): AARS1, ACACA, ACADVL, ACAT2, ACLY, ALDH1A3, ANK3, CDKN1A, EGFR, FABP5, FASN, FDFT1, FDPS, GLUL, HADHA, HADHB, HMGCS1, IRF6, KRT17, LGALS7, MAT2A, MCM2, MCM6, MTA2, PCNA, PHLDA1, PHLDA2, PHLDA3, PTGES3, RFC5, SERPINB5, SFN, TK1, TPPP3, VCL
Column: v1.xml-Table_1-gene_symbol

Paper: PMC3149825
